Paper: PMC6102484
Gene lists read by software from the paper's tables and supplementary files (Rummagene). Names were converted to human gene symbols, whatever the organism studied; row order is not kept.

Column: 41420_2018_93_MOESM2_ESM.xlsx-Table_S1-Supplementary_Table_1_The_1_573_transcriptional_age-associated_gene_from_GTEx; 41420_2018_93_MOESM2_ESM.xlsx-Table_S2-Unnamed_1
Caption: (see Materials and methods section). The gene set analysis procedure is summarized in Fig. **1**  Supplementary Tables 1–9
Genes (708): A2M, A4GALT, ABCA6, ABCA7, ABCB1, ABCB5, ABCD4, ABCG2, ABI3, ACAP1, ACBD4, ACKR2, ACP5, ACSF2, ADAM33, ADAMTS10, ADAMTSL2, ADGRG1, ADGRG5, ADGRG6, ADIRF, AEBP1, AGAP6, AGFG2, AK1, AKAP8L, AMT, ANKLE1, ANKRD23, ANKRD37, ANKRD9, ANKS3, ANO2, ANO9, ANXA2R, AOAH, APOBEC3C, APOBEC3D, APOBEC3H, APOD, APOL3, APOLD1, ARAP2, ARHGAP10, ARHGAP33, ARHGAP45, ARHGEF28, ARHGEF5, ARRDC2, ART4, AS3MT, ASCC2, ASIC3, ASTN2, ATG16L2, ATP10D, ATP13A1, ATP1A4, AUP1, AUTS2, BAIAP2L2, BAX, BBC3, BCAM, BCO2, BGN, BHLHE40, BMP4, BNC2, BPIFB4, BRME1, BST2, BTN3A2, BTNL2, BTNL9, C17orf67, C1R, C1S, C1orf87, C21orf58, C5orf46, C6, C7, CA2, CABCOCO1, CARD11, CARMIL2, CASP12, CCDC102A, CCDC154, CCDC17, CCDC24, CCDC81, CCDC88B, CCL28, CCN2, CCN5, CCR4, CCRL2, CCS, CD2, CD247, CD34, CD37, CD3E, CD4, CD40LG, CD69, CD7, CD70, CD72, CD74, CD81, CD8A, CD96, CDC42EP5, CDK10, CDK5RAP3, CDKN1A, CDKN2A, CELF6, CENPT, CEP112, CEP128, CEP131, CEP152, CEP164, CFAP251, CFAP91, CFAP96, CFH, CFHR1, CFI, CHIT1, CHST12, CHST14, CHST7, CHTF18, CIZ1, CLASRP, CLDN15, CLDN5, CLEC14A, CLEC1A, CLEC2B, CLEC2D, CLIC2, CLIC3, CLK1, CLK3, CMKLR1, CMTM3, CNKSR3, COL16A1, COL7A1, COL8A1, COLQ, COPZ2, COXFA4L2, CP, CPEB1, CPO, CPQ, CPS1, CROCC, CRTAP, CRTC2, CSAG1, CSF1, CSRNP1, CST6, CTSW, CXCL9, CXCR4, CYP21A2, CYP3A7, CYP8B1, CYTIP, CYTL1, DCST2, DDB2, DDIT4, DEGS2, DENND1C, DENND6B, DEPP1, DHRS3, DLL1, DLL4, DMPK, DNAH11, DNAJC4, DNAJC5B, DNASE1L3, DNHD1, DOCK2, DPEP1, DPH7, DPP7, DRD4, DTHD1, DTX3, DUSP1, DUSP10, DUSP2, DUSP5, DXO, EBF4, ECHDC2, ECM1, EDA2R, EDN2, EFS, EGFL7, ELOVL7, ENG, ENO2, EOMES, EPHA2, EPHX1, EPOR, EPS8L2, ERAP2, ERBB2, EVA1C, EVC, EVC2, EYA2, EYA4, F2R, FABP1, FAM180A, FAM181B, FAM193B, FAM50A, FBF1, FBLN5, FBXO2, FBXO24, FBXO44, FBXW4, FCGRT, FCRL6, FCSK, FDXR, FGF17, FIGN, FKBP10, FLT1, FLT3LG, FMO2, FMO3, FMOD, FOXD2, FOXP4, FRZB, FST, FXYD5, GAGE10, GAREM2, GAS6, GDF15, GDPD3, GFI1, GGT1, GIMAP5, GNLY, GPNMB, GPR108, GPR146, GPR171, GPR174, GRAMD1C, GRAP2, GSDMB, GSDMD, GSTM2, GTPBP1, GUSB, GZMA, GZMB, GZMH, GZMK, GZMM, H1-3, H2BC18, HAAO, HAUS5, HBA1, HBA2, HBB, HDAC6, HEPH, HES1, HIGD1B, HIGD1C, HLA-B, HMBOX1, HOXD10, HOXD9, HS3ST2, HSBP1L1, HSD17B7, HSF4, HSPB1, HTRA1, ICAM2, IDUA, IER5, IFNG, IFT172, IGFBP7, IGLL5, IKBKB, IKZF3, IL15, IL18, IL21R, IL2RG, IL7R, ILKAP, ING5, INPP5D, INPP5E, INVS, IQCK, IRF2BP2, IRF3, ISLR, ITGA10, ITGA11, ITGAL, ITGB4, ITGBL1, ITK, ITPRID1, ITPRIP, JCHAIN, JUN, JUND, KANK2, KAT2A, KIAA1755, KIF6, KIR2DL3, KIR2DL4, KIR3DL1, KIR3DL2, KLC1, KLF2, KLRB1, KLRD1, KLRF1, L3MBTL4, LAG3, LAMB2, LBX2, LCAT, LCK, LCP2, LEAP2, LGI4, LIG1, LIM2, LLGL2, LMF2, LMO3, LPAR2, LPIN3, LRMDA, LRP1B, LRRC32, LTBP2, LTBP3, LTBP4, LUC7L, LUM, LY9, LYG1, LZTR1, MAF, MAFF, MAP3K6, MAP4K1, MAS1L, MAT1A, MBNL3, MCOLN1, MDC1, MDK, MECOM, METTL25B, MFAP4, MGP, MIB2, MICALL2, MMP2, MMP23B, MMRN2, MORC4, MOV10, MS4A14, MST1, MT1H, MUTYH, MYCBPAP, MYH8, MYO7A, MZF1, NADSYN1, NCAM1, NCKIPSD, NCR3, NDOR1, NDRG1, NEDD9, NEIL1, NENF, NFATC4, NKG7, NLRP1, NLRP3, NMUR1, NOSTRIN, NOTCH4, NOVA1, NOX4, NPDC1, NPIPA1, NPIPB6, NR1H3, NRN1L, NSUN6, NUGGC, NUP210, NXF3, ODAD3, OSBPL7, OXER1, P3H1, PABPC1L, PAN2, PARP10, PARVG, PATL2, PAXX, PBX4, PCDH10, PCDHB14, PCDHB2, PCDHB4, PCDHB7, PCDHB8, PCDHGA7, PCDHGB2, PCED1A, PCOLCE, PCSK4, PDGFD, PDGFRB, PDZD4, PEAR1, PER1, PFDN5, PGAP3, PGF, PGGHG, PGPEP1, PHF1, PHF19, PHF21B, PHF8, PHKG1, PHLDA3, PIDD1, PIEZO1, PLA1A, PLAAT4, PLAC8L1, PLCB3, PLCD1, PLCE1, PLCG1, PLEKHF1, PLEKHH3, PLSCR4, PLXNB2, PML, PNLDC1, PODN, PODNL1, POGLUT3, PON1, POU2AF3, PPEF2, PPFIBP2, PPIL6, PPP1R13L, PPP1R3G, PRDM1, PRDM6, PRELP, PRF1, PRICKLE4, PRKCH, PRKD2, PRKX, PROSER2, PRPH, PRR14, PRSS23, PRSS57, PSTPIP1, PTCHD4, PTDSS2, PTGDS, PTH1R, PTN, PTPRCAP, PTX4, PXDC1, PYHIN1, QPRT, QTRT1, RAB17, RAB3IL1, RABL2A, RADX, RAMP1, RAPGEF3, RARRES2, RASA4B, RASAL3, RASGEF1B, RBM6, RBMS2, RBMS3, RCN3, REEP4, RENBP, RFTN1, RFTN2, RGS1, RHBDF2, RHOC, RHPN1, RIPOR3, RND2, ROBO3, RPS11, RPS27L, RRAS, RUNX2, RUNX3, S100A13, SAFB2, SAMD3, SAP25, SARNP, SARS2, SATB2, SAXO4, SEC31B, SEPTIN1, SEPTIN4, SERP2, SERPING1, SERTAD3, SGF29, SH2D1A, SH2D1B, SH2D2A, SH3TC1, SHARPIN, SHC2, SHISA3, SIGIRR, SIK1, SIX5, SKAP1, SLA2, SLAMF6, SLAMF7, SLC12A4, SLC14A1, SLC15A3, SLC17A9, SLC1A7, SLC22A16, SLC26A6, SLC2A1, SLC2A14, SLC2A3, SLC2A4RG, SLC34A1, SLC35F2, SLC38A5, SLC43A1, SLC52A1, SLC6A12, SLCO2B1, SLCO4A1, SLFN11, SLFN12L, SMAD7, SMCO3, SMG9, SMO, SMOC2, SNAI1, SNRPA, SOD3, SORBS3, SOX13, SOX17, SP140, SPACDR, SPATA18, SPON2, SPRY1, SRARP, STAP2, STARD3, STARD8, STAT2, STC1, STK32B, STXBP4, SUMO4, SYDE1, SYNE3, TAL1, TAMALIN, TAMM41, TBC1D2, TBX19, TBX21, TBX6, TCF21, TCIM, TCIRG1, TCP10L, TDRD10, TFAP2E, TGFB1, TGFB1I1, TGFBR3, TIE1, TIGIT, TIMD4, TINAGL1, TMC8, TMCO4, TMEM109, TMEM140, TMEM161A, TMEM175, TMEM176A, TMEM176B, TMEM44, TNFAIP3, TNFRSF10B, TNFRSF14, TNFRSF4, TNFSF12, TNS2, TNXB, TP53I13, TRAF1, TRAT1, TRIM22, TRIM74, TRMT1, TSEN54, TSNAXIP1, TSPAN19, TTC21A, TTC7A, TUBGCP6, TULP3, TYK2, UAP1L1, UBAP1L, UBC, UCN, UNK, VILL, VWCE, WDR27, WDR54, WDR59, WHRN, WNT6, WTIP, XG, ZAP70, ZBP1, ZBTB20, ZBTB25, ZBTB48, ZCWPW1, ZDHHC11, ZFP36, ZGLP1, ZMAT3, ZNF358, ZNF676, ZNF692

Column: 41420_2018_93_MOESM2_ESM.xlsx-Table_S1-Unnamed_1; 41420_2018_93_MOESM2_ESM.xlsx-Tables_S3-Unnamed_1
Caption: (see Materials and methods section). The gene set analysis procedure is summarized in Fig. **1**  Supplementary Tables 1–9
Genes (858): AAGAB, AAR2, ABCD3, ABCE1, ABHD2, ABI1, ABRAXAS2, ABT1, ACAA2, ACAT1, ACBD7, ACO1, ACOX1, ACSL4, ACTR10, ACTR1A, ACTR2, ADAM17, ADGRG2, ADO, ADRB3, ADSL, ADSS2, AFG3L2, AGGF1, AGPAT3, AIMP2, AKIRIN1, AKTIP, ALAS1, ALPK3, AMD1, AMOTL1, ANAPC15, ANKRD13A, ANKRD52, AP5B1, AP5M1, APC, APEX1, API5, APOOL, APPL1, AREL1, ARF3, ARF5, ARFGEF1, ARHGAP35, ARL8B, ARMC8, ARPC2, ARPC3, ARPP19, ASB1, ASB12, ASB8, ASH2L, ATMIN, ATP11A, ATP2A2, ATP5F1A, ATP5F1B, ATP5F1C, ATP5MC3, ATP5PB, ATP5PF, ATP6V1A, ATP6V1B2, ATP6V1E1, ATP9A, ATPAF1, ATXN1L, ATXN7L3, ATXN7L3B, BCCIP, BECN1, BICD2, BLCAP, BLTP3A, BLTP3B, BPNT2, BRF2, BTBD10, BTBD3, BTBD9, BTF3L4, BUD31, BZW2, C12orf43, C18orf21, C1D, C1QBP, C1orf52, C22orf23, C5orf22, C6orf47, C6orf62, C6orf89, CAB39, CACNA1E, CALM1, CALM2, CALN1, CAMSAP1, CAP1, CAPZA2, CBL, CBLL1, CBX3, CBX6, CCDC43, CCNJ, CCNY, CCNYL1, CCPG1, CCT2, CCZ1, CD99L2, CDC123, CDC23, CDC40, CDC42, CDH12, CDK5R1, CDK7, CDV3, CELF5, CENPN, CERT1, CHAMP1, CHCHD7, CHMP1B, CHMP2B, CHMP3, CHMP4B, CHP1, CHPF2, CHRM4, CHUK, CIAPIN1, CISD1, CLDN19, CLIP1, CLP1, CLPX, CLTC, CLUH, CMTM4, CMTM6, CNOT11, COA7, COP1, COPB2, COPS3, COPS4, COPS5, COPS7A, COX10, COX5A, COX7A2, COXFA4, CPT2, CRLS1, CS, CSF2, CSNK1G1, CSNK2A1, CSPG5, CTNNB1, CTR9, CUL2, CUL3, CYB561D1, CYB5R1, CYB5R4, CYRIB, DAZAP2, DCAF13, DCAF6, DCPH1, DCTN2, DCTN5, DCUN1D5, DDA1, DDI2, DDX1, DEFB4A, DGAT2, DHDDS, DHRS7B, DHX32, DHX33, DHX36, DIS3, DLAT, DLD, DLL3, DNAJA2, DNAJC24, DNAJC27, DNAJC5, DNTTIP2, DPH3, DPM1, DPP8, DSTYK, DTX4, DYNC1LI1, DYTN, E2F3, E2F6, EBNA1BP2, ECEL1, ECHDC1, EFNB3, EID2, EIF1AD, EIF2S1, EIF2S2, EIF3J, EIF3M, EIF4E2, EIF4E3, EIF4G2, EIF4H, EIF5, EIF5AL1, ELOA, ELOC, EMC3, EMC7, ENTPD7, ENY2, ESRRA, ETFA, ETFDH, ETV3, EXOC5, EXOC7, EXTL3, FABP3, FADD, FAM168A, FAM168B, FAM174A, FAM32A, FASTKD2, FASTKD3, FASTKD5, FBXL18, FBXL5, FBXO38, FBXO45, FBXO9, FBXW11, FBXW2, FEM1A, FEN1, FEZ2, FFAR3, FGF12, FH, FITM2, FREM3, FRG1, G3BP2, GALNT1, GCC1, GCLM, GDE1, GFM1, GFM2, GGCT, GHITM, GLRX3, GLT1D1, GMFB, GMPR2, GNG10, GNG3, GNPNAT1, GOLGA4, GOLGA7, GOSR1, GPAT3, GPATCH11, GPD1, GPN1, GPN2, GPR107, GPR22, GRB2, GRIN3A, GRSF1, GSK3B, GSKIP, GSR, GTF2A2, GTF2B, GTF2H1, GTF3C4, GTPBP4, GUCD1, GYG2, H2AZ1, HADHB, HAPSTR1, HAT1, HBS1L, HCCS, HDAC2, HIF1AN, HINT3, HMGCR, HMGCS1, HMGN4, HNRNPK, HPDL, HPS6, HSDL1, HSDL2, HSPA14, IARS2, ICMT, IDH3A, IGFBPL1, IGSF3, ILDR2, ILF2, IMPA2, INTS12, IPO7, IPPK, IREB2, JKAMP, JMJD4, KBTBD4, KCMF1, KCNG3, KCNH7, KCNK10, KCNQ3, KCTD2, KCTD20, KGD4, KIAA0232, KIAA1143, KIF1B, KIF3B, KIFBP, KLHDC10, KLHL11, KLHL18, KLHL34, KLHL7, KNCN, KPNA1, KPNA4, KPNB1, KREMEN1, KTI12, LACTB, LAMTOR1, LAMTOR3, LAPTM4B, LARP4B, LCLAT1, LDHB, LGALSL, LIPT2, LLPH, LONP2, LPGAT1, LRPPRC, LRRC4, LRRC47, LRRC59, LRRC8D, LRRFIP1, LSM1, LYPLA1, LYRM2, M6PR, MACIR, MACROH2A1, MAD2L1BP, MAIP1, MAK16, MALSU1, MAP2K4, MAPK1, MAPKAP1, MARK1, MARS2, MATCAP2, MBD4, MCAT, MCFD2, MDH1, MDH2, MED31, MED4, MED8, MEGF9, METAP2, MFN1, MFN2, MGAT2, MGAT5, MICALL1, MICU1, MIEF1, MKRN2, MLEC, MLLT11, MLX, MMADHC, MMP24, MOAP1, MOB4, MOCS3, MORF4L1, MPC2, MPHOSPH10, MPP7, MRFAP1, MRM2, MRPL15, MRPL3, MRPL35, MRPL44, MRPL46, MRPL47, MRPS10, MRPS11, MRPS18C, MRPS22, MRPS23, MRPS33, MRPS35, MSRB1, MTCH2, MTFMT, MTMR12, MTMR6, MTMR9, MTNAP1, MTNR1A, MTPN, MTREX, MTX1, MUL1, MYL12B, N4BP1, NAA20, NAA50, NACC1, NAPG, NARS1, NCKAP1, NCMAP, NDFIP1, NDRG4, NDST1, NDUFA9, NDUFAB1, NDUFAF1, NDUFB6, NDUFS1, NDUFS3, NDUFV2, NECAB1, NECTIN1, NEFH, NFU1, NIFK, NIP7, NIPA2, NKIRAS1, NKIRAS2, NLRX1, NNAT, NNT, NOA1, NOS1AP, NPLOC4, NPTN, NRAS, NRBF2, NRIP1, NRIP3, NSF, NSFL1C, NSMAF, NT5C1A, NUDT19, NUDT21, NUFIP1, NWD2, NXPH1, OPA1, OPRD1, PAFAH1B1, PAIP2, PAK5, PARL, PBDC1, PCDHAC1, PCMT1, PCP4L1, PCYT1A, PDCD10, PDCD2, PDCD6, PDHB, PDHX, PDSS1, PEX11B, PEX13, PEX19, PEX5, PGBD4, PGK1, PGM1, PGM3, PHAF1, PHAX, PIAS2, PIGP, PIK3CB, PISD, PITPNA, PITPNM3, PLAA, PLEKHB2, PLEKHD1, PLEKHG6, PLXNA4, PNO1, POLE3, POLR1F, POLR1G, POLR2B, POLR2C, POP4, PPCS, PPP1CA, PPP1R14C, PPP1R8, PPP2CA, PPP2R5C, PPP6C, PPTC7, PRDX3, PRKACA, PRKAG1, PRKAR1A, PRKAR2A, PRKCB, PSKH1, PSMA1, PSMA3, PSMA4, PSMA5, PSMA6, PSMB2, PSMB4, PSMC1, PSMC2, PSMD1, PSMD11, PSMD12, PSMD13, PSMD14, PSMD6, PSMD7, PSMD8, PSME3, PSMG1, PTGER3, PTPN3, PURB, PYROXD1, RAB10, RAB11A, RAB11FIP1, RAB18, RAB1A, RAB2A, RAB3B, RAB5A, RAD1, RAD23B, RAE1, RAF1, RAMAC, RANBP17, RANBP6, RARS1, RASSF3, RBBP4, RCAN3, REEP5, REG4, RFPL1, RGP1, RHOQ, RIC8A, RIOK2, RIPPLY3, RMDN1, RNASEH1, RNF139, RNF141, RNF150, RNF19B, RNF34, RNF4, RNF41, RNF6, RNF7, RNFT1, RPAP3, RPL7L1, RPRD1B, RPS6KA3, RPUSD2, RRAGC, RRP15, RRP36, RTCA, RTF2, RTL6, RTN2, RTN3, RTN4, SACK1H, SAR1A, SBNO1, SCN1A, SCO1, SCRN3, SDAD1, SDHB, SDHC, SEC23A, SEH1L, SEL1L, SELENOT, SEPHS2, SERBP1, SETD7, SGMS2, SGTB, SH3GLB1, SIKE1, SLC22A4, SLC25A16, SLC25A3, SLC25A44, SLC25A46, SLC38A1, SLC39A9, SLC49A4, SLC4A1AP, SLC61A1, SLC67A2, SLC6A17, SLIT1, SLK, SLMAP, SMAP1, SMCR8, SMG8, SMIM12, SMIM18, SNIP1, SNRPB2, SNX11, SNX4, SPCS3, SPPL2A, SPPL2C, SPRING1, SPRTN, SPRYD3, SPTY2D1, SRP54, SRP72, SRPK1, SRPRA, SRRD, SSBP1, SSH1, SSTR4, ST3GAL6, ST8SIA2, ST8SIA5, STARD7, STMP1, STRAP, SUB1, SUCLA2, SUCLG1, SUPT16H, SUPT4H1, SYT3, TACC2, TACO1, TADA2B, TAF13, TARS1, TATDN3, TAX1BP1, TBC1D14, TBCC, TFAM, TFB2M, TGS1, TIMM17A, TIMM21, TINF2, TIPRL, TIRAP, TM9SF2, TMED2, TMED8, TMEFF1, TMEM127, TMEM132D, TMEM164, TMEM167A, TMEM169, TMEM177, TMEM184C, TMEM252, TMEM69, TMEM70, TMPPE, TMX4, TNPO3, TOM1L2, TOMM5, TOMM70, TOR1A, TOX4, TP53I11, TRAPPC1, TRAPPC13, TRIM59, TRIM67, TRMT10C, TRMT6, TRMT61B, TRPC5, TSFM, TSG101, TSLIG3A, TSPAN16, TSPYL4, TSPYL5, TSR1, TTC1, TTC39A, TTL, TUBA1A, TUBA8, TUBB4B, TUSC2, TWF2, TWNK, TXNDC17, TXNDC9, TXNL1, UBA3, UBASH3B, UBE2A, UBE2D1, UBE2D2, UBE2G1, UBE2J1, UBE2K, UBE2N, UBE3C, UBE4A, UBLCP1, UBOX5, UBP1, UBQLN1, UBR3, UCHL3, UCHL5, UEVLD, UMPS, UNC119B, UQCRC2, UQCRFS1, USO1, USP10, USP38, USP7, USP8, USP9X, UTP11, UTP23, UTP3, VAMP7, VAPA, VAPB, VCP, VDAC3, VHL, VKORC1L1, VLDLR, VMA12, VPS25, VPS26B, VPS26C, VPS29, VPS33A, VPS35, VPS37B, VPS4B, VTA1, WDR12, WDR3, WDR77, WDR82, WSB2, XRCC5, XRN2, YIPF5, YKT6, YME1L1, YTHDF2, YWHAB, YWHAE, YWHAG, YWHAQ, YWHAZ, ZBTB18, ZBTB24, ZBTB39, ZBTB9, ZCCHC17, ZDHHC3, ZMAT2, ZNF106, ZNF200, ZNF281, ZNF35, ZNF518B, ZNF551, ZNF597, ZNF697, ZNF778, ZNG1B, ZYG11B

Column: 41420_2018_93_MOESM2_ESM.xlsx-Table_S4-Supplementary_Table_4_The_disease-related_genes_in_UAGs_and_DAGs
Caption: (see Materials and methods section). The gene set analysis procedure is summarized in Fig. **1**  Supplementary Tables 1–9
Genes (336): A2M, A4GALT, ABCA7, ABCB1, ABCB5, ABCD4, ABCG2, ACKR2, ACP5, ADAM33, ADAMTS10, ADAMTSL2, AEBP1, AK1, AMT, ANO2, AOAH, APOBEC3C, APOBEC3H, APOD, ARAP2, ARHGAP45, ARHGEF5, ASTN2, AUTS2, BAX, BCAM, BGN, BHLHE40, BMP4, BNC2, BST2, BTNL2, C1R, C1S, C7, CA2, CARD11, CCN2, CCN5, CCR4, CCS, CD2, CD247, CD34, CD3E, CD4, CD40LG, CD69, CD7, CD70, CD72, CD74, CD81, CD8A, CDK5RAP3, CDKN1A, CFAP251, CFAP91, CFH, CFHR1, CFI, CHIT1, CHST14, CIZ1, CLDN5, COL16A1, COL7A1, COLQ, CP, CPEB1, CPS1, CRTAP, CRTC2, CSF1, CSRNP1, CST6, CTSW, CXCL9, CYP21A2, CYP3A7, DDB2, DDIT4, DEPP1, DHRS3, DLL1, DLL4, DMPK, DNAH11, DNASE1L3, DOCK2, DPEP1, DRD4, DUSP1, DUSP10, DUSP2, ECM1, EDA2R, EDN2, EGFL7, ENG, ENO2, EOMES, EPHA2, EPHX1, EPOR, ERAP2, ERBB2, EVC, EVC2, EYA2, EYA4, F2R, FABP1, FBLN5, FBXO44, FBXW4, FGF17, FIGN, FKBP10, FLT1, FMO2, FMO3, FMOD, FOXP4, FRZB, FST, FXYD5, GAS6, GDF15, GDPD3, GFI1, GGT1, GIMAP5, GNLY, GPNMB, GRAP2, GSDMB, GSTM2, GUSB, GZMA, GZMB, GZMH, GZMK, GZMM, HBA1, HBA2, HBB, HDAC6, HEPH, HES1, HLA-B, HOXD10, HOXD9, HS3ST2, HSD17B7, HSF4, HSPB1, HTRA1, ICAM2, IDUA, IFNG, IGFBP7, IKBKB, IKZF3, IL15, IL18, IL21R, IL2RG, IL7R, INPP5D, INPP5E, INVS, IRF3, ITGA11, ITGBL1, ITK, JUN, JUND, KIF6, KIR2DL3, KIR3DL1, KIR3DL2, KLC1, KLF2, KLRB1, KLRD1, LAG3, LAMB2, LCAT, LCK, LGI4, LIG1, LIM2, LPAR2, LRMDA, LRP1B, LTBP2, LTBP3, LTBP4, LUM, LY9, MAF, MAP4K1, MAT1A, MCOLN1, MDC1, MDK, MGP, MST1, MUTYH, MYH8, MYO7A, NCAM1, NCR3, NDRG1, NEDD9, NEIL1, NFATC4, NLRP1, NLRP3, NOTCH4, NOX4, NR1H3, NUP210, OXER1, P3H1, PBX4, PCDH10, PCDHB8, PCOLCE, PDGFD, PDGFRB, PEAR1, PER1, PGAP3, PGF, PHF8, PIDD1, PIEZO1, PLAAT4, PLCB3, PLCD1, PLCE1, PLCG1, PLEKHF1, PML, PON1, PPP1R13L, PRDM1, PRF1, PRKCH, PRKD2, PRKX, PRPH, PSTPIP1, PTGDS, PTH1R, PTN, PTPRCAP, PYHIN1, RAMP1, RAPGEF3, RBM6, RBMS3, RENBP, RFTN1, RGS1, RHOC, ROBO3, RRAS, RUNX2, RUNX3, S100A13, SARS2, SATB2, SEPTIN4, SERPING1, SGF29, SH2D1A, SH2D2A, SH3TC1, SHARPIN, SIK1, SIX5, SKAP1, SLAMF6, SLAMF7, SLC12A4, SLC14A1, SLC2A1, SLC2A3, SLC34A1, SLC38A5, SMAD7, SMO, SNAI1, SOD3, SOX17, SP140, SPATA18, STARD8, STAT2, STC1, SUMO4, TAL1, TBX19, TBX21, TBX6, TCIM, TCIRG1, TGFB1, TGFB1I1, TGFBR3, TIE1, TMC8, TNFAIP3, TNFRSF10B, TNFRSF14, TNFRSF4, TNFSF12, TNS2, TNXB, TRAF1, TRIM22, TYK2, UBC, UCN, VILL, WHRN, ZAP70, ZBP1, ZBTB20, ZDHHC11, ZFP36, ZMAT3

Column: 41420_2018_93_MOESM2_ESM.xlsx-Table_S4-Unnamed_1
Caption: (see Materials and methods section). The gene set analysis procedure is summarized in Fig. **1**  Supplementary Tables 1–9
Genes (322): ABCD3, ABCE1, ABI1, ABT1, ACAT1, ACO1, ACOX1, ACSL4, ACTR1A, ACTR2, ADAM17, ADGRG2, ADRB3, ADSL, ADSS2, AFG3L2, AGGF1, ALAS1, AMD1, APC, APEX1, ARHGAP35, ARPC2, ARPP19, ATP2A2, ATP5F1A, ATP5F1B, ATP5PF, ATP6V1A, BCCIP, BECN1, BLCAP, BLTP3A, BPNT2, BTBD10, BTBD9, C12orf43, C1D, C1QBP, CALM1, CALM2, CBL, CCNY, CDC123, CDC23, CDC42, CDH12, CDK5R1, CDK7, CERT1, CHMP2B, CHMP3, CHMP4B, CHP1, CHRM4, CHUK, CIAPIN1, CLDN19, CLIP1, COPS4, COPS5, COPS7A, COX10, CPT2, CS, CSF2, CSNK2A1, CTNNB1, CUL2, CYB5R4, DAZAP2, DCTN5, DDX1, DEFB4A, DGAT2, DHDDS, DHX32, DLAT, DLD, DLL3, DPM1, E2F3, ECHDC1, EFNB3, EIF2S1, EIF4G2, EIF4H, EIF5, ELOC, EMC7, ESRRA, ETFA, ETFDH, EXTL3, FABP3, FADD, FASTKD2, FASTKD5, FBXW11, FEM1A, FEN1, FEZ2, FH, GCC1, GCLM, GGCT, GLRX3, GMPR2, GOLGA4, GPD1, GRIN3A, GSK3B, GSR, GTF2H1, H2AZ1, HADHB, HBS1L, HCCS, HDAC2, HIF1AN, HMGCR, HNRNPK, HPS6, IGFBPL1, IMPA2, INTS12, IREB2, KCMF1, KCNH7, KCNK10, KCNQ3, KIF1B, KIFBP, KLHL7, KPNA1, KPNB1, LACTB, LAPTM4B, LDHB, LGALSL, LPGAT1, LRPPRC, LRRC4, LSM1, MAD2L1BP, MAIP1, MAP2K4, MAPK1, MAPKAP1, MARK1, MBD4, MCFD2, MDH1, METAP2, MFN2, MGAT2, MGAT5, MLLT11, MMADHC, MMP24, MPP7, MRPS11, MRPS22, MTCH2, MTNR1A, MTX1, MYL12B, NACC1, NAPG, NDRG4, NDST1, NDUFAB1, NDUFAF1, NDUFS1, NDUFS3, NDUFV2, NECTIN1, NEFH, NFU1, NIPA2, NNAT, NOS1AP, NPTN, NRAS, NRIP1, NSF, NSFL1C, NT5C1A, OPA1, OPRD1, PAFAH1B1, PARL, PCMT1, PCYT1A, PDCD10, PDCD2, PDCD6, PDHB, PDHX, PDSS1, PEX11B, PEX13, PEX19, PEX5, PGK1, PGM1, PIK3CB, PITPNA, PITPNM3, POLR1G, POLR2B, POP4, PPP1CA, PPP1R8, PPP2CA, PPP2R5C, PRDX3, PRKACA, PRKAR1A, PRKCB, PSMA4, PSMA5, PSMA6, PSMC1, PSMD1, PSMD6, PSMD7, PSMD8, PSME3, PSMG1, PTGER3, RAB11A, RAB5A, RAD23B, RAF1, RBBP4, REG4, RNF139, RNF34, RNF6, RPS6KA3, RTL6, RTN4, SBNO1, SCN1A, SCO1, SDHB, SDHC, SEC23A, SEL1L, SERBP1, SETD7, SGMS2, SH3GLB1, SLC22A4, SLC25A3, SLC25A46, SLC49A4, SLIT1, SLK, SPPL2C, SRPK1, SSBP1, SSH1, SSTR4, ST3GAL6, ST8SIA2, STRAP, SUCLA2, SUCLG1, TACO1, TFAM, TINF2, TIRAP, TMEFF1, TMEM127, TMEM132D, TMEM184C, TMEM70, TNPO3, TOR1A, TP53I11, TRPC5, TSFM, TSG101, TSLIG3A, TSPYL5, TSR1, TUBA1A, TUBA8, TUBB4B, TUSC2, TWNK, UBASH3B, UBE2A, UBE2D1, UBE2N, UBQLN1, UCHL3, UCHL5, UEVLD, UMPS, UQCRFS1, USO1, USP10, USP7, VAMP7, VAPB, VCP, VHL, VLDLR, VPS33A, VPS35, WDR12, WDR77, WSB2, XRCC5, YWHAB, YWHAE, YWHAQ, YWHAZ, ZBTB24

Column: 41420_2018_93_MOESM2_ESM.xlsx-Table_S7-Supplementary_Table_7_The_cancer_genes_in_UAGs_and_DAGs
Caption: (see Materials and methods section). The gene set analysis procedure is summarized in Fig. **1**  Supplementary Tables 1–9
Genes (55): ARHGEF28, BBC3, CARD11, CD70, CD74, CDKN1A, CDKN2A, CPS1, CSF1, CXCR4, DDB2, DUSP2, EGFL7, EPOR, ERBB2, FLT1, H1-3, HLA-B, IKBKB, IKZF3, IL21R, IL7R, INPP5D, ITK, JUN, LCK, LRP1B, LZTR1, MAF, MAP3K6, MDC1, MECOM, MST1, MUTYH, NCKIPSD, NDRG1, NOTCH4, PDGFRB, PER1, PHF1, PLCG1, PML, PRDM1, PRF1, RRAS, RUNX2, SERP2, SH2D1A, SMO, SOX17, SP140, TAL1, TNFAIP3, TNFRSF14, TYK2

Column: 41420_2018_93_MOESM2_ESM.xlsx-Table_S7-Unnamed_1
Caption: (see Materials and methods section). The gene set analysis procedure is summarized in Fig. **1**  Supplementary Tables 1–9
Genes (36): ABI1, APC, ATP6V1B2, CBL, CDC42, CHCHD7, CLIP1, CLP1, CLTC, COP1, CTNNB1, CUL3, DIS3, E2F3, FH, GSK3B, MAP2K4, MAPK1, MAPKAP1, MLLT11, NRAS, PIK3CB, PPP6C, PRKACA, PRKAR1A, RAF1, RANBP17, RRAGC, SDHB, SDHC, SETD7, TMEM127, TTL, USP8, VHL, YWHAE

Column: 41420_2018_93_MOESM2_ESM.xlsx-Table_S8-Supplementary_Table_8_The_probable_cancer_driver_genes_in_UAGs_and_DAGs
Caption: (see Materials and methods section). The gene set analysis procedure is summarized in Fig. **1**  Supplementary Tables 1–9
Genes (15): CARD11, CD70, CDKN1A, CDKN2A, EPHA2, ERBB2, HLA-B, IL7R, LZTR1, MECOM, PLCG1, PLXNB2, SOX17, TNFAIP3, ZBTB20

Column: 41420_2018_93_MOESM2_ESM.xlsx-Table_S8-Unnamed_1
Caption: (see Materials and methods section). The gene set analysis procedure is summarized in Fig. **1**  Supplementary Tables 1–9
Genes (14): APC, ARHGAP35, CTNNB1, CUL3, MAP2K4, MAPK1, NRAS, PIK3CB, PPP6C, PRKAR1A, RAF1, RPS6KA3, USP9X, VHL

Column: 41420_2018_93_MOESM2_ESM.xlsx-Table_S9-Supplementary_Table_9_The_FDA-approved_drug_targets_in_UAGs_and_DAGs
Caption: (see Materials and methods section). The gene set analysis procedure is summarized in Fig. **1**  Supplementary Tables 1–9
Genes (82): A2M, ABCB1, ACP5, AMT, APOD, AS3MT, BMP4, C1R, C1S, CA2, CCS, CD2, CD247, CD3E, CD4, CDKN1A, CFH, CFI, CHIT1, CLEC14A, COXFA4L2, CP, CPQ, CPS1, CXCR4, CYP21A2, CYP3A7, DHRS3, DPEP1, DRD4, EPHA2, EPOR, ERBB2, F2R, FDXR, FLT1, GGT1, GSTM2, HBA1, HBB, HDAC6, HLA-B, HSD17B7, IFNG, IGFBP7, IKBKB, IL15, IL2RG, ITGAL, ITK, JCHAIN, JUN, LCK, LIG1, LUM, MAT1A, MGP, MMP2, NADSYN1, NEIL1, NR1H3, P3H1, PDGFRB, PGF, PML, PON1, PTDSS2, PTH1R, QPRT, RAMP1, RENBP, S100A13, SERPING1, SIK1, SLAMF7, SLC12A4, SLC1A7, SLC2A1, SLCO2B1, SMO, TGFB1, TYK2

Column: 41420_2018_93_MOESM2_ESM.xlsx-Table_S9-Unnamed_1
Caption: (see Materials and methods section). The gene set analysis procedure is summarized in Fig. **1**  Supplementary Tables 1–9
Genes (88): ACAT1, ACOX1, ACSL4, ADRB3, ADSS2, ALAS1, AMD1, APEX1, ATP5F1A, ATP6V1A, ATP6V1B2, BECN1, C1QBP, CALM1, CALM2, CHP1, CHRM4, CHUK, COX5A, COXFA4, CPT2, CS, CSNK2A1, CTNNB1, CYB5R1, DLAT, DLD, ESRRA, FEN1, GCLM, GPD1, GRB2, GRIN3A, GSK3B, GSR, HDAC2, HMGCR, HNRNPK, IARS2, IDH3A, IMPA2, KCNH7, KCNQ3, LDHB, M6PR, MAPK1, MCFD2, MDH1, MDH2, METAP2, MMP24, MTNR1A, NARS1, NDUFA9, NDUFAB1, NDUFB6, NDUFS1, NDUFS3, NDUFV2, NNT, OPRD1, PCYT1A, PDCD6, PDHB, PGK1, PIK3CB, PISD, POLE3, PPP2CA, PRKAG1, PRKCB, PSMB2, PTGER3, RAF1, RPS6KA3, SCN1A, SCO1, SDHB, SDHC, SLC22A4, SUCLA2, SUCLG1, TARS1, TUBA1A, TUBB4B, VKORC1L1, VLDLR, YWHAB
